Gene lists read by software from the paper's tables and supplementary files (Rummagene). Names were converted to human gene symbols, whatever the organism studied; row order is not kept.

Genes (5): CUBN GAPDH MCM7 POLR2A POLR2B
Column: pone.0085240.pdf-7-Unnamed_0

Paper: PMC3873437
